Paper: PMC6217851
Source: Rummagene, which extracts columns of genes from supplementary tables. Genes are given as human symbols even where the study used another organism, and not in the table's order.

Column: v1.xml-Table_2-Antibody
Genes (5): CD86, CNP, DCX, GFAP, MRC1
